Gene lists read by software from the paper's tables and supplementary files (Rummagene). Names were converted to human gene symbols, whatever the organism studied; row order is not kept.

Genes (24): UBE3A, MEF2C, SOX5, ABAT, NRXN3, GRM8, NTRK3, CADPS2, DISC1, UBE2L3, CNTNAP2, MTF1, FRMPD4, BDNF, CTNNA3, ATRX, SRPX2, MMP2, GRIN2B, KCNA4, GRIK2, PTPRD, VLDLR, STX1A
Column: elife-29087-supp1.xlsx-Sheet1-Supplementary_file_1_Symbols_Names_and_Functional_Descriptions_of_Genes
Caption: and possible associations with various neural developmental disorders of these genes are summarized in **Supplementary file 1**  Symbols, names, and functional descriptions of genes shown in Figure 8.Functional descriptions are based on NCBI (National Center for Biotechnology Information) database. For associations between genes and neural developmental and mental disorders, see the online database SFARI Genes (Simons Foundation Autism Research Initiative) and references therein. For genes not included in the SFARI Gene list (e.g., KCNA4 and SRPX2), see references cited in the main text

Genes (37): DISC1, MTF1, SRPX2, KCNA4, GRIN2B, CACNA2D3, MMP2, IGFBP3, NRXN3, DPP6, FRMPD4, CNTNAP2, PTPRD, STX1A, VLDLR, CNTN4, BDNF, DLGAP2, CDH8, SOX5, EPHB1, DRD1, GRIK2, NEUROD6, AGFG1, MET, GAPDH, UBE3A, NTRK3, ATRX, DRD2, ABAT, MEF2C, AUTS2, GRM8, CADPS2, UBE2L3
Column: elife-29087-supp2.xlsx-summary_for_primer-Supplementary_file_2_Primer_sequences
Caption: other primers were obtained from IDT (Integrated DNA Technology); their sequences are listed in **Supplementary file 2**  Sequences of primers used in all qRT-PCR experiments

Paper: PMC5800847
